Paper: PMC7228978
Gene lists read by software from the paper's tables and supplementary files (Rummagene). Names were converted to human gene symbols, whatever the organism studied; row order is not kept.

Column: 41467_2020_16222_MOESM16_ESM.xlsx-SourceData_TableS11_2-EntrezGeneSymbol; 41467_2020_16222_MOESM14_ESM.xlsx-Sheet1-Unnamed_1
Caption: PWH and seronegative controls identified several inflammatory markers enriched in HIV infection (Supplementary Data **11**)  Supplemental Data 11
Genes (1219): ENTPD1, CXCL5, NTRK2, OMD, PGF, ROBO2, NSFL1C, NPPA, ALB, CMA1, NRP1, LGALS7, CTSH, FRZB, SEMA6A, C7, CHL1, TMPRSS15, CRELD1, SMAD2, PDE4D, PRTN3, CTSF, FCER2, MET, ANK2, CA7, ENTPD3, GPI, SCARB2, SERPING1, CD226, PI3, CFH, WNK3, NTF4, PSMA6, KIR3DL2, MAP2K1, ESR1, LGALS8, B2M, DKK3, PTPN11, FER, ICOSLG, TPI1, PTHLH, PIAS4, TNNI3, GDF2, SERPINF1, ARPP19, PRKCQ, INHBA, BCAM, CAMK2B, PDK1, LYVE1, PROS1, MSLN, MST1R, TNFRSF13B, DYRK3, CDH12, SOD2, CPNE1, ERAP1, ZNRF3, DKK4, IGFBP6, CD83, CLIC1, MAPK13, KLKB1, UCHL1, IGFBP5, PSME1, ERBB2, ERBB3, CTSA, LGALS3, NRG1, CFL1, SET, NMT1, OLFM4, PPP3R1, CD55, CA2, IL10RA, KRT18, F11, PTPN6, PROK1, PPID, TOP1, SLAMF7, ATP5F1B, CFD, IL18R1, KEAP1, STC1, CA9, IDE, C3, HIBADH, CCL13, PDE11A, DLL1, COTL1, EPO, BMP10, KLK12, IL25, FUT5, ATP5PO, LRRTM1, CDON, FGFR2, IL2RA, SBDS, FYN, MST1, CD200, IL20RA, PROC, DDR2, FAS, DCTPP1, FCGR1A, CRIPTO, PTPN2, FCGR2A, METAP2, PPA1, PTGS2, MAPK14, CCL23, ALDOA, POMC, MATK, DDC, TGFBR3, STAB2, REG4, FGF16, MMP14, BGLAP, PAFAH1B2, IFNG, TXNDC12, NTN1, FGF7, CRTAM, ASGR1, BCL2A1, GH1, SLITRK5, LRP8, HJV, EGFR, GZMH, ERP29, PRDX5, IL22RA1, TNFRSF10A, BRF1, TNFSF11, MAP2K2, IL17D, PLXNC1, RASA1, ADAMTS15, H3C1, IFNGR1, SEMA3E, PRL, ARTN, RBM39, PSME3, BMX, CD38, BMP7, MAPK3, LGMN, SELE, LBP, RPS6KA3, KLK8, CD48, GDF5, SEMA6B, VEGFA, CCL17, GZMB, ADAMTS13, FGF18, XCL1, TNFRSF4, PAK6, ISG15, CALR, USP25, LSAMP, CFI, CTSC, GOT1, RTN4R, PLAUR, RELT, SERPIND1, CTSS, FGF4, PES1, CAMK2A, WFIKKN2, TNFRSF21, POSTN, SOD1, CST5, IFNGR2, SPHK1, FUT3, FCGR3B, MED1, KLK13, PPIA, IL16, STK17B, UNC5C, FTCD, AREG, OAS1, CA3, CCL24, FASLG, GCKR, STAT1, SSRP1, EDAR, SERPINA6, CD86, PKM, NCAM1, SLITRK1, IGFBP7, LYN, LILRB1, RAC3, PRKCD, MATN2, C6, TGFBR2, DSG1, HNRNPA2B1, A2M, CCN4, CMPK1, EFNB1, GPC5, CHRDL1, FGF9, KAT6A, SPARC, CKAP2, SORCS2, TIMP3, JUN, CLEC7A, VAV1, VEGFC, SCARF2, TAGLN2, SERPINA1, MB, FLT3LG, EFNA5, IL3RA, TNFSF18, TGFB2, CXCL1, RETN, SPP1, IGFBP3, TNFRSF8, CHI3L1, STAT3, TIE1, PLA2G7, FST, VIP, DAPK2, XPNPEP1, FGF5, IL17RB, TNFRSF12A, AMIGO2, FCAR, CDH2, CDH3, L1CAM, HAPLN1, WFIKKN1, SPOCK2, ANGPTL3, PSPN, FCN2, PDGFRA, GFAP, AIMP1, IL6, NUDCD3, TNFRSF9, SHC1, SELL, ECE1, HAMP, BCL2L1, CTSE, ACP5, ROR1, SERPINA7, ANGPT4, HSPA1A, LGALS3BP, WIF1, CDKN1B, PPIF, OPCML, AIF1, GCG, CNTN1, EIF4EBP2, CLEC4M, TFF3, IL17RC, FETUB, OSM, UNC5D, IL6ST, TPM1, HCK, CCNB1, TBK1, CD36, CCL26, H2AZ1, SYNCRIP, ETHE1, SIGLEC7, CDH5, KLK5, GRB2, MMP3, CDH6, PAK3, PGK1, COL18A1, ENO1, PIANP, DBNL, CAMKK1, CLU, CCL19, AHSG, AURKA, EFNA2, BCAR3, CNTN2, LY86, AK1, ARSB, TNFRSF14, LCORL, PARK7, SERPINA5, HMGN1, NTF3, SELP, HSD17B10, AKR1A1, ADAMTS1, PDGFA, ULBP2, CSF2, STX1A, CXCL12, MMEL1, NOTCH2, TNFSF8, SNCA, IL5, FAM107A, TNFRSF11A, CAMK1D, PRSS2, MAPT, IFNAR1, RARRES2, HSPA8, RPS3A, CASP10, CD70, TK1, ADIPOQ, NOTCH3, TNNI2, CASP2, PPBP, CLC, IL12RB2, GRAP2, CSNK2A1, EFNA3, H1-2, EDA2R, FABP3, UBE2G2, MDK, TNFRSF1B, IL7, CFP, TNFRSF6B, PRSS22, NANOG, FLT3, IL9, MMP8, S100A6, GHRL, DCTN2, APOD, GRN, EPHA2, FLRT3, PIM1, MMP17, BCL2L2, TF, CCL20, CA4, NCR3, INS, RB1, EPB41, CTSD, PTPN1, CLEC1B, CRISP3, CSRP3, LTBR, ERBB4, NR3C1, CD33, S100A9, KREMEN2, EREG, CCN6, CCN2, UBC, JAG1, EPHA3, CSK, IL1A, IL15RA, TGFB3, C1QBP, ICOS, IL27RA, HSD17B1, ROBO3, SERPINA3, SMPDL3A, MAPK12, SRC, GZMA, IGF1, LPO, DPP7, KLRK1, VEGFD, CHKB, LDHB, YWHAQ, EPS15L1, GRP, IL7R, PLA2G2E, PGLYRP1, PLAT, BTC, CCL2, TYK2, CCL27, BAD, CCL7, IL1RAPL2, BMPR2, CADM1, AZU1, TNFRSF19, UBE2I, BMP6, ARG1, COMMD7, IL4, LCMT1, STK16, SLC25A18, MAPKAPK2, PDXP, AIP, IL18RAP, SIRT2, NOG, CAT, INSR, BTK, S100A12, APOL1, TYMS, LIN7B, PRLR, KPNB1, CDH1, UFC1, PA2G4, LIFR, GPC6, CTSV, IRF1, MBD4, DDX19B, PIGR, VTA1, NXPH1, TBP, TNFRSF10D, IL17A, RNASEH1, NCR2, PCSK9, IFNA10, ENTPD5, TPO, MSTN, GPT, FLRT2, IL36A, LRP1B, IBSP, MMP16, TNFRSF10B, FABP1, CAST, CHST15, ACP1, CCL1, MMP12, SERPINA10, HGF, BMPER, BIRC5, ADSL, BDNF, IDS, LCK, PRSS1, NEGR1, IL5RA, SUMO3, RGMA, PCNA, HDAC8, CD200R1, KRAS, MASP1, MMP2, UBE2N, CD274, PDE7A, GHR, GNLY, GREM1, PCSK7, GSN, GFRA3, LAYN, CCL25, IFNB1, SCT, F7, MFRP, CA1, IGFBP1, YWHAB, ENG, IDUA, ARSA, LRRK2, CNTF, ESAM, CKB, IL20, ADCYAP1, PYY, CXCL9, FGF10, SNX4, CNTFR, TNFSF9, SERPINC1, CEBPB, LMNB1, C9, EIF5, IL22RA2, NLGN4X, FGFR4, CXCL13, KIR3DS1, HSP90AB1, ADAMTS4, CCL11, RPS7, TG, TGFBI, IL13, KPNA2, IL1RN, MYBPC1, IL19, HAAO, ACVR1B, TPM4, NBL1, CD27, NR1D1, NAGK, CCL5, CCL28, IL6R, MICB, APCS, ING1, SPHK2, FGF17, MATN3, H2BC21, NID1, GPC3, EIF4G2, KDR, TNFRSF17, HK1, FGF19, CFC1, TIMP2, PRKCA, IL1R2, RET, MEPE, IFNA7, JAK2, ANXA5, LYZ, JAG2, SFN, LCN2, SST, HEMK2, UBB, STAT6, JAML, NTN4, GAS1, MSN, RSPO3, DYNLL1, SLAMF6, THPO, PDGFRB, EIF5A, FOLH1, PIK3CG, SIGLEC9, HMGCR, IL2, ADGRG5, CTSG, POR, IL1R1, TGM3, CD47, ITIH4, FAM3D, FGR, FSTL3, TNC, CCL15, AURKB, SPINT1, CHST6, PAK5, PRKCZ, CRLF2, TNNT2, RPSA, PDE2A, TYRO3, CST3, NGF, LTBP4, SHBG, IL11, PDIA3, PLA2G10, NCR1, OLR1, IL18BP, GDI2, ABL1, TPSB2, CD63, SIGLEC6, TFF1, PDE3A, IL2RG, PECAM1, MBL2, SFRP1, ZAP70, SFTPD, CTSB, CCL14, CCL4L1, FCRL3, AKR7A2, ICAM1, GDF11, ANXA2, PDE9A, APOM, TSLP, BMP1, GP6, SERPINE2, CD207, CCL21, DNAJB1, LMAN2, PLA2G1B, ASAH2, CCL16, CDNF, ALCAM, CST2, NTRK3, TLR2, CA6, CTLA4, TNFRSF1A, SIRPA, SCARF1, SPARCL1, COLEC11, SOD3, TGFB1, ICAM3, CHGA, NME2, TNFRSF11B, CD177, CXCL16, BOC, F9, DKK1, MCL1, MMP13, ISLR2, FCN1, C1R, LILRB2, GSTP1, AFP, SPOCK1, FGF2, DSCAM, CSF3, CRYZL1, MPL, SEMA5A, THBS1, MDM2, ELANE, LRPAP1, EIF4H, GAPDH, FGF6, RNF43, TNFRSF18, TNF, TKT, RPS27A, SNAP25, HAVCR2, CXCL10, CTF1, HHLA2, CADM3, CAPG, BCL2, ACVRL1, MIA, RSPO2, RPS3, PRSS27, CAMK2D, AMN, TACSTD2, FAM107B, TNFSF14, MDH1, RBP4, TNFSF13B, KLK3, HNRNPAB, MICA, EFNB3, IMPDH2, FGFR1, CPB2, PTK2, BST1, PGD, NAPA, IL17B, LUM, TNFRSF13C, DPT, HTRA2, P4HB, BCAN, PLK1, SH2D1A, FGFR3, LY9, LTF, SERPINF2, TPSG1, RPS6KA5, PGAM1, RSPO4, KLRF1, IL4R, TNFAIP6, PDCD1LG2, TLR4, CCL3L1, SGTA, SOST, MAPK1, HBEGF, HPX, NRCAM, TFPI, VWF, S100A7, DYNLRB1, MMP10, IL12RB1, HSPD1, STIP1, JAM2, UFM1, CDH15, CASP3, C2, ACAN, PLG, SIGLEC1, TPT1, PRKACA, COL8A1, MMP7, LRP1, COL23A1, NPPB, HMGB1, EPHA10, HIPK3, CD93, PFDN5, CHEK2, GFRA2, FGF8, RGMB, KLK11, CD22, AGT, MSR1, EGF, IL10, ESD, ADGRE2, CD244, TFF2, FGF20, NRXN1, IGF2R, LRIG3, HSPB1, IL10RB, NACA, ENPP7, METAP1, KNG1, RXFP1, CYCS, EHMT2, PRKCI, CCL18, EPOR, NME1, DCN, THBS4, EPHA1, CXCL6, RAC1, CXCL8, ACY1, IL1B, GDF9, CHEK1, EIF4A3, F10, VSIR, PRKCB, PTH, LYPD3, ICAM5, YES1, PF4, PLA2G5, PDXK, SPTAN1, PSMA1, TNFSF12, FABP5, PTK6, CDC37, TNFSF4, MUC1, LDLR, IL1RAP, IL34, DKKL1, CFB, MFGE8, CLEC11A, PPIB, CFHR5, PRSS3, PPIE, CD84, FGF1, SNRPF, CNDP2, CYP3A4, IGFBP4, F2, NID2, ADAM9, LEPR, GSTA3, HRG, GRK2, ANG, KLK7, CST1, ENO2, COLEC12, CSF3R, CNTN4, MYC, IL36R, RAD51, FCGR2B, EPHB4, ANGPT2, PLA2G2A, TP53, C5, TIMP1, CST7, ACE2, TEK, SIGLEC14, H2AC25, CD40LG, HK2, HS6ST1, IFNA2, MPO, F5, CCL3, PDE1A, PLAU, TNFSF15, APOA1, EPHA5, IL17F, BIRC3, PRDX1, SLPI, CSF1, KIRREL3, GPNMB, MAP2K4, CHIT1, BID, VCAM1, ULBP1, THBS2, SPON1, CCL22, VTN, REG1A, CKM, APOE, SAA1, AMH, IL17RA, SPINT2, SEMA3A, CCL8, CHST2, STUB1, CBX5, CD209, CST6, ANGPT1, MMP1, NRXN3, BGN, APP, LGALS4, FGG, MMP9, CAMK1, HINT1, MRC2, NOTCH1, IL33R, CD80, EFNA4, KLK4, KIR2DL4, EFEMP1, BSG, AFM, CD163, CCDC80, REN, CRP, LTA, AKT2, ESM1, CRK, GPD1, ADAM12, APOB, SHH, HMOX2, DNAJC19, CD4, MAPK8, HP, FAP, CPE, HPGD, DIABLO, TPM2, JAM3, CD5L, CNTN5, PGM1, CST4, SECTM1, MAP2K3, KLK14, AGRP, ADM, UBE2L3, ULBP3, PRDX6, EDA, PDGFB, MAPKAPK3, NTRK1, NAMPT, PEX5, LAG3, CD109, DSC3, SEZ6L2, FN1, BMPR1A, IL24, FSTL1, TEC, GPC2, LEP, SKP1, HDGFL2, FLT4, ADAMTS5, CSF1R, GFRA1, PLXNB2, DLL4, SMAD3, PLCG1, F3, MIF, IL17RD, IL23R, MAPKAPK5, KIT, PTN, WNT7A, KIF23, PPY, IL22, IMPDH1, ABL2, NRG4, DUSP3, AGR2, PTEN, PDPK1, ECM1, ICAM2, IL37, ANXA1, IGFBP2, FCN3, ANGPTL4, GNS, HNRNPK, FAM3B, BCL6, EPHB6, DHH, OCIAD1, CNDP1, SERPINA4, PON1, SERPINE1, YWHAZ, CA13, EFNB2, HGFAC, IFNL1, EEF1B2, CD59, CX3CL1, DDR1, IGF1R, ARID3A, ANP32B, CTSZ, PDGFC, GDNF, RAN, PSMA2, AGER, FGF23, PAPPA, BIRC7, NAAA, NCK1, CDC42BPB, LTA4H, ANXA6, GDF15, SMOC1, FLRT1, IL13RA1, S100A4, MAPK11, CXCL11, YWHAE, PRKCG, XRCC6, EPHB2, IL3, FGF12, LGALS9, DSC2, PDE5A, MRC1, HAT1, IFNL2, CA10, GP1BA, HIF1A, CD300C, PSMD7, SCGB2A1, LRRTM3, IL36B, KYNU, PEBP1, MAPK9, LGALS2, KLK6, BPI
